Source: Rummagene, which extracts columns of genes from supplementary tables. Genes are given as human symbols even where the study used another organism, and not in the table's order.

Genes (204): ABCB4, ACAP2, ADAMTSL4, ADCYAP1, ADGRF1, AGRN, AGTPBP1, AMFR, ANP32E, ARHGEF10, ARHGEF25, ARID1B, ASXL2, ASZ1, ATP13A3, B4GALT3, BET1, BNIP3, BUB3, C1QTNF1, CACNA2D3, CAMTA1, CARD11, CASP10, CASP8, CAST, CCDC102B, CCDC3, CCDC34, CCDC90B, CCDC91, CCNB1IP1, CCSER1, CDC14B, CDKL3, CDKN1C, CDO1, CELF2, CER1, CHIA, CLCA1, COX11, CPE, CPS1, CTNNA1, CTNNA2, CYP51A1, DCDC1, DLG2, DNAJB14, DST, DSTYK, DTNBP1, DYNLL1, EBF1, EMP1, ETFDH, EXOC2, EXOC6, FAM222B, FBXO11, FYN, GALNT13, GALNT18, GBF1, GBP1, GGCT, GNAQ, GNE, GSTO1, HERC5, HMGN1, IBA57, INTS12, IQCH, ITGB2, JAM3, KBTBD2, KCTD1, KLHL41, KMT2C, KRTAP20-2, LAMB1, LAMB4, LCOR, LGI1, LIMA1, LMX1A, LPAR1, LRMDA, LRRC39, MAD1L1, MAMDC2, MAP7, MAPT, MED12L, METAP1, MROH9, MRPS30, MYH2, NACA2, NAGK, NCAPD2, NCK1, NCKAP5, NDST1, NEU1, NFASC, NFRKB, NOX4, NR4A1, NR6A1, NRP1, NSMCE2, NTRK3, OR5D14, OR6K2, OSBPL10, PALLD, PARN, PARP12, PAX6, PCMTD1, PDE2A, PDLIM5, PICALM, PLCH1, PLEKHM3, POLQ, PON3, PPARA, PPIL2, PRCP, PRL, PRRC2C, PSKH2, PSMD1, PTCH1, PTGR3, PTPRG, PTPRN2, QTMAN, RAPH1, RASA1, RASGRP4, RASL11A, RBBP8, RCAN3, RCOR3, RIMS1, RMI1, RNASEL, ROR2, RPS6KA2, RPS6KC1, RYR2, SEC14L1, SESTD1, SFT2D2, SH3RF1, SHOC2, SLC16A12, SLC22A23, SLC35A5, SLC39A4, SMARCA2, SNAPC1, SNX9, SORBS2, SPATA31E1, SPIRE1, SPSB4, SRFBP1, STAU2, STK4, SYNGAP1, SYT2, TAFA1, TAL1, TAS2R20, TAS2R50, TBC1D8, TCF12, TEX29, TMEM114, TOLLIP, TTC7A, UBE2W, UBLCP1, USP13, UTP25, UTRN, VPS13A, WDR36, WIF1, WWTR1, XRN2, ZBBX, ZBED5, ZBTB10, ZBTB9, ZNF395, ZNF438, ZNF837
Column: KADI_A_2290218_SM9916.docx-0-gene_annotation
Caption: Supplemental Material  Click here for additional data file

Genes (19): ACTB, AHCY, ASXL2, BNIP3, CCDC3, CDKL3, FABP4, LIPE, NR4A1, NRP1, NTRK3, PLIN1, PPARG, PTGR3, RNASEL, STK4, TBP, WIF1, WWTR1
Column: KADI_A_2290218_SM9926.docx-0-Target_Gene
Caption: Supplemental Material  Click here for additional data file

Paper: PMC10732623
